Gene lists read by software from the paper's tables and supplementary files (Rummagene). Names were converted to human gene symbols, whatever the organism studied; row order is not kept.

Genes (7): MAP3K4, NIFK, PEX26, PPP4R2, TTLL12, TXNRD2, ZCCHC7
Column: 12885_2019_5628_MOESM9_ESM.xlsx-Supplementary_Table_1_Additive-Symbol
Caption: BH adjusted p-value in the range of 0.05–0.1 (Fig. 2, Table 1, Additional file **9**)  Table S1. GWAS results of the additive Cox regression model for TTT. Polymorphisms with a BH-adjusted P-value < 0.5 are shown. Table S2. GWAS results of the dominant Cox regression model for TTT. Polymorphisms with a BH-adjusted P-value < 0.5 are shown. Table S3. GWAS results of the recessive Cox regression model for TTT. Polymorphisms with a BH-adjusted P-value < 0.5 are shown. Table S4. GWAS results of the additive Cox regression model for OS. Polymorphisms with a BH-adjusted P-value < 0.5 are shown. Table S5. GWAS results of the dominant Cox regression model for OS. Polymorphisms with a BH-adjusted P-value < 0.5 are shown. Table S6. GWAS results of the recessive Cox regression model for OS. Polymorphisms with a BH-adjusted P-value < 0.5 are shown. Table S7. VEGAS2 gene-level results for association with TTT. Table S8. VEGAS2 gene-level results for association with OS. (XLSX 3081 kb)

Genes (20): ACO1, AFG2B, CDC23, CFTR, CLIP1, CYTH2, DRD3, EYA1, FAM184B, KIF6, PARP6, PDE1C, PPIL1, PROM2, RHCE, SEMG1, SLC4A5, TENM4, TTC32, WDR35
Column: 12885_2019_5628_MOESM9_ESM.xlsx-Supplementary_Table_4_Additive-Symbol

Genes (14): AFG2B, CDC23, CLIP1, EYA1, KIF6, PARP6, PDE1C, PPIL1, PROM2, RHCE, SLC4A5, TLN2, TTC32, WDR35
Column: 12885_2019_5628_MOESM9_ESM.xlsx-Supplementary_Table_6_Recessiv-Symbol

Genes (1965): AADACL3, AARS1, ABCA12, ABCA3, ABCA7, ABCC11, ABCC12, ABCD3, ABCD4, ABHD12, ABHD12B, ABHD14A-ACY1, ABHD5, ABI1, ABL1, ACAA2, ACAD8, ACAP3, ACE, ACO1, ACTA2, ACTBL2, ACTR8, ACTRT2, ACY1, ADAM11, ADAM12, ADAM15, ADAM17, ADAM33, ADAMTS4, ADAMTS6, ADAMTS8, ADAP1, ADCY2, ADCY6, ADD3, ADGRA2, ADGRG3, ADGRL4, ADH5, ADH6, ADHFE1, ADNP, ADORA1, ADRA1A, ADRA2A, ADTRP, AFAP1L1, AFAP1L2, AFG1L, AFP, AGBL4, AGPAT5, AGR2, AGR3, AGTR1, AHCTF1, AHSG, AHSP, AIFM2, AIG1, AIM2, AIMP1, AK7, AKAP8, AKAP9, AKIRIN2, AKNA, AKR1C1, AKR1C3, AKR1C4, AKR1C8, AKR7L, AKT2, ALB, ALDH1A3, ALG1, ALG3, ALK, ALKBH1, ALKBH3, ALOX5AP, ALPI, ALPK1, ALPP, AMOTL2, AMT, ANGEL1, ANGPT1, ANGPTL5, ANGPTL7, ANHX, ANKIB1, ANKK1, ANKLE2, ANKRD1, ANKRD10, ANKRD13B, ANKRD16, ANKRD24, ANKRD55, ANKRD65, ANP32B, ANXA10, AOC1, AOX1, AP1S1, AP2A1, AP3M2, APBA3, APBB1, APOBEC3G, APOL2, ARAP1, ARAP2, ARFGEF3, ARHGAP15, ARHGAP26, ARHGAP33, ARHGDIB, ARHGEF12, ARHGEF15, ARHGEF17, ARHGEF2, ARHGEF39, ARID1B, ARID3B, ARIH2, ARL10, ARL11, ARL15, ARLN, ARMC2, ARMC8, ARMC9, ARMH4, ARNT2, ARPC1B, ARPC4-TTLL3, ART5, ASAP3, ASB13, ASB15, ASCL4, ASF1A, ASIC2, ASIC5, ASL, ATG9B, ATP2B2, ATP2B4, ATP5MF-PTCD1, ATP5MG, ATP5PD, ATP5PO, ATP6V0D2, ATP9B, ATPSCKMT, ATR, ATRN, ATXN10, ATXN7L1, AURKA, AURKAIP1, B3GNT3, B3GNT4, BACE2, BACH1, BAIAP2, BANF2, BBIP1, BBX, BCAS3, BCL10, BCL2L2-PABPN1, BCL9, BDNF, BDP1, BEST3, BFSP1, BICDL2, BIRC7, BLK, BMP5, BMPER, BOD1L1, BPNT1, BRD9, BRF1, BRI3, BRMS1, BSPH1, BST1, BTBD3, BTN2A2, BUB1, BUD31, C10orf105, C11orf65, C12orf60, C14orf93, C16orf54, C17orf100, C18orf54, C19orf81, C1orf115, C1orf146, C1orf21, C2, C22orf31, C22orf42, C2CD2, C2CD2L, C2orf72, C2orf80, C3orf62, C4BPA, C4orf51, C5orf34, C6orf118, C7orf57, C9orf50, CA10, CA13, CA6, CA7, CAB39, CACHD1, CACNA1G, CACNA2D4, CACNB4, CAMK1, CAMK2G, CAMSAP2, CAMTA2, CAND2, CAPN12, CAPN3, CARD10, CARD19, CARD8, CARMIL3, CASC3, CASP7, CASP8, CASTOR1, CATIP, CATSPER2, CATSPERD, CBLN3, CC2D1B, CCDC110, CCDC157, CCDC163, CCDC178, CCDC185, CCDC3, CCDC62, CCDC66, CCDC87, CCDC89, CCIN, CCL11, CCL27, CCT6A, CCT6B, CCT7, CD177, CD1E, CD200R1, CD248, CD300LB, CD300LD, CD3E, CD5, CD72, CD74, CDC40, CDC42BPG, CDCA7L, CDCP1, CDH12, CDH22, CDH6, CDK18, CDK5RAP1, CEACAM19, CELA1, CELF4, CELSR3, CENPE, CEP104, CEP126, CEP128, CEP19, CEP295, CEP350, CEP72, CERS2, CERS4, CERS5, CERS6, CFAP100, CFAP144, CFAP20DC, CFAP418, CFAP57, CFAP58, CFAP69, CFAP70, CFAP97D1, CFDP1, CFH, CFHR5, CFL2, CFTR, CHCHD4, CHD1, CHD8, CHID1, CHLSN, CHML, CHRAC1, CHST1, CHST10, CHSY1, CIMIP6, CIT, CKM, CLDN14, CLEC12B, CLEC1B, CLEC4D, CLEC5A, CLIC5, CLIP3, CLK1, CLK3, CLK4, CLNS1A, CLRN1, CLSPN, CLSTN3, CLTC, CLTCL1, CLUL1, CLYBL, CMIP, CMPK1, CMTM4, CMTR1, CNGA4, CNMD, CNN2, CNOT3, CNOT4, CNOT6L, CNOT7, CNR1, CNRIP1, CNTNAP4, COG3, COL12A1, COL21A1, COL28A1, COL2A1, COL3A1, COL6A2, COL7A1, COL9A2, COMMD6, COPS7B, COQ5, COQ6, CORO7-PAM16, COX6B1, CPEB1, CPNE9, CPS1, CPSF2, CPSF3, CPSF7, CPT1C, CPVL, CRACR2A, CROT, CRP, CRTC1, CRYBB3, CRYL1, CSAD, CSDE1, CSF2RB, CSK, CSMD2, CSN2, CSNK1A1L, CSNK1G3, CTBP2, CTHRC1, CTRC, CTSH, CTSS, CTTN, CTTNBP2, CUX1, CWC27, CXCL8, CYP11B1, CYP1B1, CYP27C1, CYP2A13, CYP2A7, CYP2R1, CYP3A5, CYP8B1, CYTH1, DAB1, DAB2, DAB2IP, DACT2, DACT3, DAG1, DAPL1, DARS1, DBF4, DBF4B, DBP, DCAF1, DCAF12, DCAF4L2, DCLK1, DCTN1, DDB1, DDR1, DDR2, DDX39B, DDX43, DDX46, DDX5, DDX52, DDX56, DEDD2, DEFB134, DEFB135, DENND6B, DEPDC1B, DGKB, DGKD, DGKI, DHRS12, DHX35, DIP2B, DIP2C, DIS3L, DLEC1, DLX4, DMKN, DMRTA1, DNAAF8, DNAAF9, DNAH11, DNAI1, DNAI2, DNAJA3, DNAJC25, DNAJC25-GNG10, DNAJC3, DNAJC8, DNM1L, DOK6, DPAGT1, DPEP2, DPH3, DPM2, DPP4, DPY19L1, DPY19L2, DRAM2, DRC8, DRD2, DSE, DSG1, DTHD1, DUSP15, DUSP18, DUSP2, DVL1, DYM, DYNC1LI2, E2F1, EAF2, EBF1, EBLN2, EBNA1BP2, ECE2, ECHDC1, ECHDC2, ECM1, ECPAS, EEF1A1, EEF1A2, EEF1AKMT2, EEIG1, EFCAB10, EFCAB6, EGF, EHBP1L1, EHHADH, EIF1B, EIF2S1, EIF4G2, EIF5B, ELAVL2, ELF3, ELOVL6, ELP1, ELP2, ELP3, EMCN, EMILIN1, EMX2, ENAH, ENO2, ENO3, ENOSF1, ENPP4, ENSA, ENTPD4, EP300, EPB41, EPB41L1, EPHA3, EPHB6, EPHX1, EPN1, EPS8L1, EPS8L3, EPYC, ERBIN, ERC1, ERC2, ERCC8, ERG, ERICH6B, ESPL1, ESR2, ESRRB, ETS2, ETV7, EVI2B, EVI5, EVL, EXO5, EXOC1, EXOSC10, EXTL3, FAM107A, FAM131A, FAM131B, FAM133B, FAM161A, FAM169A, FAM171B, FAM177B, FAM185A, FAM186A, FAM186B, FAM194C, FAM216B, FAM241B, FAM3B, FAM53B, FAM53C, FAM76A, FAM78B, FAM81B, FAM8A1, FAN1, FANCG, FANK1, FASTKD4, FAT2, FBRSL1, FBXL14, FBXL18, FBXO25, FBXO30, FBXO40, FBXO45, FCMR, FER, FEZ1, FGF10, FGFR2, FGFR4, FGFRL1, FGL2, FIBIN, FIMP1, FKBP9, FLT1, FLT3, FLYWCH1, FMO4, FNBP1, FNDC1, FOS, FOXL1, FOXP1, FOXRED1, FPGT, FPGT-TNNI3K, FREM3, FRK, FRMD5, FRMD6, FSD1, FSTL5, FUZ, FYRD1, FZD4, FZD5, FZD9, G2E3, GABRA2, GABRA4, GABRB3, GABRG1, GABRG2, GALK1, GALNT10, GALNT11, GALNT17, GAMT, GANAB, GARIN2, GAS7, GATA3, GATAD2A, GATD1, GBA2, GCC1, GCFC2, GCGR, GCKR, GCNT7, GDF5, GFAP, GFM1, GFM2, GFPT1, GGH, GGN, GIMAP1-GIMAP5, GIMAP5, GJB4, GLB1L2, GLI3, GLOD4, GLS2, GNAZ, GNG4, GNPDA2, GNPNAT1, GOLGA4, GOLGB1, GOLM1, GOSR1, GP1BA, GP6, GPC1, GPCPD1, GPD1, GPER1, GPR146, GPR162, GPR83, GPX2, GRAMD1B, GRAMD2A, GRAMD2B, GRAMD4, GRB10, GREM2, GRHL3, GRIN2D, GSX2, GTF2IRD1, GTF3C3, GTF3C5, GTPBP1, GTPBP10, GUF1, GUK1, GXYLT2, GYS1, GZF1, HACE1, HAS1, HAUS8, HAVCR1, HBS1L, HCLS1, HDAC3, HDHD2, HEATR5B, HECTD4, HERC6, HHLA1, HINFP, HIRA, HIVEP1, HK3, HLA-A, HLF, HLTF, HMBS, HMCN2, HNRNPU, HOOK1, HORMAD2, HOXD12, HPGD, HPGDS, HRH2, HS2ST1, HS3ST3B1, HSPA12A, HSPA13, HTATIP2, HTN1, HTR4, ICAM3, ICAM5, ICMT, IDI2, IFFO2, IFIT3, IFNAR2, IFT43, IGF2BP1, IGFL2, IGSF11, IGSF21, IGSF23, IHO1, IL13, IL17A, IL17RB, IL2RA, IL5RA, ILKAP, IMMP2L, IMPA1, IMPDH1, INA, ING4, INO80, INPPL1, INSIG2, INSYN1, INSYN2B, INTS11, INTS7, IPO4, IQCB1, IQCH, IQSEC3, IRAK3, IRF5, ISM2, ITCH, ITGAV, ITGB1BP1, ITGBL1, ITIH2, ITM2C, ITPA, ITPRID1, ITPRIPL2, ITSN1, JAKMIP1, JAZF1, JOSD2, JPH2, KANK4, KANSL2, KCNB1, KCND2, KCNE1, KCNH6, KCNH8, KCNJ11, KCNK3, KCNRG, KCNU1, KCTD15, KCTD2, KDM2A, KDM4C, KDM7A, KEL, KHDC1, KHDC3L, KHDRBS3, KIAA0319L, KIAA0586, KIF11, KIF15, KIF18A, KIF18B, KIF1C, KIF26B, KIF7, KIFC3, KIZ, KLC3, KLC4, KLHDC4, KLHL14, KLHL21, KLHL24, KLHL27, KLHL30, KLHL33, KLHL41, KMT2C, KNDC1, KREMEN1, KRT15, KRT27, KRT28, KRT36, KRT39, KRT40, KRT6A, KRT6C, KRTAP3-2, KRTAP4-6, KRTAP5-5, L1TD1, L2HGDH, L3MBTL1, LAMP5, LAMTOR4, LARGE2, LARP4, LARP6, LARS2, LAX1, LCA5, LCE5A, LCN8, LCT, LDHC, LDLRAD4, LFNG, LGR4, LHFPL6, LHX6, LILRB2, LILRB5, LIME1, LIN9, LINGO1, LINGO3, LIPF, LIPH, LIPT1, LMCD1, LMNTD2, LPAR6, LPCAT3, LRATD1, LRFN5, LRG1, LRGUK, LRP5, LRPAP1, LRRC1, LRRC18, LRRC45, LRRC57, LRRC71, LRRC75A, LRRC8B, LRRD1, LRRIQ4, LRRK1, LRTM3, LRTOMT, LRWD1, LSG1, LSM14B, LSP1, LTAP1, LTB4R, LTN1, LUC7L, LURAP1L, LXN, LY96, LYPD3, LYSMD2, LYVE1, LYZL1, LYZL2, MACF1, MAEA, MAFK, MAML3, MAN1C1, MAN2A2, MANBA, MAP1A, MAP1LC3B, MAP2, MAP2K1, MAP2K7, MAP3K13, MAP3K20, MAP4K1, MAP4K4, MAP6, MAPK14, MAPK8IP2, MAPK8IP3, MAPRE1, MAPRE3, MARK4, MAST4, MATCAP2, MATN2, MATN3, MATR3, MBL2, MBLAC2, MBTD1, MCCC2, MCHR1, MCM6, MCMBP, MCMDC2, MDFI, ME2, MEAK7, MED23, MED9, MEF2D, MEIS1, METAP1, METTL14, METTL15, METTL21A, METTL24, METTL3, METTL5, MFSD1, MFSD11, MGAT3, MGAT4B, MIMS2, MINAR1, MINDY1, MIOS, MKNK2, MLF1, MLYCD, MMACHC, MMP1, MMP10, MMP11, MMP16, MMP2, MMP24, MMP27, MMP8, MMRN2, MMS22L, MNS1, MOGAT2, MORC3, MORF4L1, MORN3, MPC2, MPG, MPP4, MRAP2, MRGBP, MRPL12, MRPL17, MRPL18, MRPL28, MRPL40, MRPS21, MRPS27, MRPS9, MRTFA, MRTO4, MSR1, MTAP, MTMR12, MTMR7, MTOR, MTR, MTRES1, MUC2, MUC5B, MVP, MX1, MXD3, MXI1, MXRA8, MYADM, MYB, MYH13, MYH6, MYH7, MYH7B, MYH8, MYLK3, MYO1C, MYO1G, MYO5C, MYOCD, MYOZ2, MYRIP, MYT1L, N4BP2, NAA16, NAA25, NADK2, NAGK, NAIP, NAP1L5, NARS2, NAT1, NAV1, NCEH1, NCK1, NCKIPSD, NCOA1, NCOA5, NCR2, NCSTN, NDST2, NDST3, NDUFA13, NDUFAF5, NDUFB10, NDUFS6, NECTIN4, NEFH, NEK10, NEK6, NES, NEURL1, NF1, NF2, NFASC, NFIC, NFS1, NFU1, NFYC, NGDN, NIBAN3, NIFK, NIPSNAP1, NIT2, NKAIN2, NKX2-3, NLE1, NLK, NLRP4, NMB, NMUR2, NOA1, NOC2L, NOL12, NOSTRIN, NOTCH1, NOX3, NOX5, NOXA1, NPAS2, NPAT, NPTXR, NR1D1, NR2C2, NR2E3, NR2F6, NRDC, NRIP1, NRIP3, NRN1, NSA2, NSMAF, NT5DC1, NTMT1, NTN4, NTNG1, NUDCD3, NUDT1, NUFIP1, NUMA1, NUP107, NUP155, NUP205, NUP58, NUP93, NVL, NXPH2, OBP2A, OBSCN, OC90, ODAD3, ODC1, OGFOD2, OGFRL1, OGG1, OLAH, OOEP, OPN3, OPRK1, OR10A6, OR10AG1, OR10G2, OR10T2, OR2A5, OR2D2, OR2S2, OR3A3, OR4C15, OR4C16, OR4D6, OR4N4, OR5A1, OR5A2, OR5AS1, OR5D14, OR5D16, OR5F1, OR5I1, OR5M11, OR6C76, OR6S1, OR7A10, OR8H1, OR8H2, OR8H3, OR8J1, OR8K1, ORAI2, ORC1, ORC3, OSBPL10, OSBPL5, OSBPL9, OSCP1, OSGIN1, OSGIN2, OVCH1, OVCH2, OXGR1, P2RX3, P3H4, PABPN1, PACC1, PAH, PAICS, PAK2, PAK5, PALMD, PAM, PAM16, PAPOLA, PARG, PARP1, PARP6, PBX3, PCDHB12, PCGF3, PCIF1, PCLAF, PCNX3, PCP4L1, PCSK4, PCSK6, PDCD4, PDCL3, PDE10A, PDE1B, PDE6A, PDGFRL, PDLIM3, PDSS1, PEAR1, PECR, PER1, PET117, PEX13, PEX19, PEX26, PEX5, PFKFB3, PFKFB4, PFKL, PGAP1, PGCKA1, PGGT1B, PHACTR3, PHF19, PHF21B, PHOSPHO1, PHYHD1, PIAS3, PICK1, PIERCE1, PIERCE2, PIGK, PIGM, PIGO, PINX1, PIP, PITPNB, PITX1, PIWIL1, PIWIL2, PJVK, PKD1L3, PKDCC, PLA2G2C, PLAC8L1, PLAGL2, PLCB4, PLCD3, PLCH1, PLCZ1, PLEKHA5, PLEKHA8, PLEKHG5, PLEKHH1, PLK5, PLSCR5, PLXDC2, PLXNA1, PMP22, PNKD, PNLDC1, PNLIPRP3, PNOC, PNPLA1, PNPLA7, POC1A, PODN, POFUT3, POLA2, POLD1, POLG, POLG2, POLH, PON2, PPFIBP1, PPIA, PPIG, PPM1A, PPM1N, PPP1R16A, PPP1R16B, PPP1R1C, PPP1R9B, PPP2R2D, PPP2R3A, PPP3R2, PPP4R2, PPP4R3A, PPP4R3B, PRAG1, PRCP, PRDM10, PRDM4, PRDX3, PRELID1, PRELID2, PREX1, PRKAA2, PRKAG3, PRKAR1B, PRKCB, PRKCZ, PRKN, PRKRIP1, PROSER1, PROSER2, PRPF3, PRR14, PRR27, PRR5L, PRRC1, PRRT2, PRSS12, PRSS54, PRSS56, PRSS58, PSAT1, PSENEN, PSMA5, PSMB3, PSMB6, PSMB8, PSMD14, PSMD5, PSMD8, PSME3IP1, PSMG4, PSORS1C2, PTBP1, PTCD1, PTCD2, PTDSS1, PTEN, PTGR1, PTGS2, PTH1R, PTHLH, PTOV1, PTPN2, PTPN3, PTPRB, PTPRN, PTPRR, PTX4, PYGM, PYROXD1, PYY, R3HDM1, RAB19, RAB1B, RAB27A, RAB29, RAB30, RAB35, RAB6B, RAB8A, RABGAP1, RAD21L1, RAD50, RAD51D, RAD52, RAE1, RALB, RALGAPB, RAP1B, RAP2A, RAPGEF1, RAPSN, RARS2, RASA1, RASAL2, RASGRP3, RASSF2, RB1, RBBP5, RBBP6, RBCK1, RBM12, RBM26, RBM27, RBM45, RBM46, RBM48, RC3H2, RCAN1, RCN1, RDH8, REDIC1, RELL1, RETSAT, REXO1, REXO2, RFC3, RFC5, RFLNB, RFX3, RGP1, RGR, RGS1, RGS22, RGS6, RHBDD2, RHEX, RHOA, RHOJ, RHOT1, RIN1, RINT1, RIPK3, RMND5B, RNASE11, RNF10, RNF111, RNF125, RNF144B, RNF150, RNF152, RNF157, RNF166, RNF181, RNF185, RNF213, RNF38, RNPS1, RO60, ROBO1, ROPN1, RORA, RPIA, RPL15, RPL17, RPL17-C18orf32, RPL18A, RPL3L, RPRD2, RPS3, RPS6KA2, RPS9, RPSA, RSAD2, RSBN1, RSL1D1, RSPH4A, RTF2, RTN4, RTP2, RTRAF, RXRG, SALL1, SAR1A, SARM1, SASH1, SBSN, SCAF8, SCARA5, SCART1, SCFD1, SCGB1D1, SCN10A, SCN2B, SCN4B, SCNN1G, SCOC, SCRIB, SCRT2, SDHAF3, SDHAF4, SDK1, SEC11A, SEC14L2, SEC14L3, SEC24C, SEC24D, SEC62, SELENOI, SEMA3C, SEMA4A, SEMA6C, SEMG1, SENP1, SERINC1, SERP2, SERPINA1, SERPINB11, SERPINB13, SERPINE1, SESN1, SETD4, SETD5, SETDB1, SEZ6L, SEZ6L2, SF3A1, SFI1, SFXN1, SFXN4, SGMS2, SGPP2, SGSM1, SGSM3, SH3PXD2A, SH3RF3, SHANK1, SHANK3, SHCBP1, SHE, SHLD1, SHTN1, SIAE, SIAH3, SIDT1, SIGLEC16, SIK1, SIRPB1, SKIC3, SKIC8, SLAMF8, SLC10A5, SLC12A7, SLC16A12, SLC16A6, SLC17A5, SLC18A3, SLC25A1, SLC25A30, SLC25A32, SLC25A36, SLC25A44, SLC25A45, SLC26A6, SLC31A1, SLC35A1, SLC35A5, SLC35F2, SLC35F6, SLC36A1, SLC38A1, SLC38A4, SLC39A12, SLC39A4, SLC39A7, SLC45A3, SLC46A1, SLC46A3, SLC47A2, SLC4A11, SLC4A5, SLC4A7, SLC52A2, SLC52A3, SLC5A1, SLC5A8, SLC66A3, SLC6A1, SLC6A18, SLC8A2, SLC9A8, SLCO4A1, SLFN12L, SLFN13, SLFN5, SLX4IP, SLX9, SMAD5, SMARCA4, SMARCAD1, SMARCB1, SMC5, SMCO3, SMG9, SMIM8, SMNDC1, SMOC2, SMURF2, SMYD3, SNAP25, SNAPC1, SNCG, SNRPC, SNRPD2, SNX16, SNX2, SNX27, SNX6, SNX8, SOBP, SOCS4, SORL1, SOS1, SOX14, SOX5, SP5, SPA17, SPAM1, SPATA16, SPATA17, SPATA2, SPDL1, SPEF1, SPG11, SPINT2, SPIRE2, SPOCK1, SPOP, SPPL2B, SPRYD7, SPSB1, SPSB2, SPTBN1, SPTLC2, SRD5A2, SRF, SRGAP1, SRGN, SRP54, SRP72, SRP9, SRPK1, SRRM4, SRSF5, SSB, SSH1, SSH3, SSMEM1, SSX2IP, ST3GAL2, ST6GALNAC2, STAC, STAMBPL1, STARD7, STARD9, STC2, STEAP1, STEAP2, STK24, STK31, STK32B, STK38L, STMN4, STMP1, STOML1, STOML3, STON2, STRA8, STRBP, STRN3, STXBP1, STXBP3, SULT1C2, SULT1C3, SULT1C4, SUOX, SUPT16H, SUPT4H1, SUPT5H, SUPV3L1, SUSD2, SUSD4, SUSD5, SV2A, SV2B, SVOP, SYDE2, SYN2, SYNPO2, SYNPO2L, SYNRG, SYPL1, SYT1, SYT3, SYT6, TACC2, TACR2, TACR3, TACSTD2, TAF11, TAF1B, TAF3, TAP1, TAS2R1, TAS2R38, TAS2R4, TAX1BP3, TBC1D1, TBC1D10A, TBC1D15, TBC1D22A, TBC1D9B, TBCCD1, TBL1XR1, TBL3, TBX20, TBX21, TCEA3, TCF20, TCF7, TDO2, TDP2, TDRKH, TECPR2, TEKT5, TEP1, TERF2, TESPA1, TEX9, TF, TFDP1, TFEB, TFF2, TGFBI, TGFBR2, TGIF1, TGM3, THAP10, THAP4, THBS2, THSD1, THUMPD2, TIMM50, TIMMDC1, TJP1, TJP3, TKFC, TLCD3B, TLCD5, TLE3, TLK2, TLR4, TM4SF18, TM9SF1, TM9SF2, TMBIM4, TMC3, TMC4, TMCC2, TMCC3, TMED7, TMED7-TICAM2, TMEM117, TMEM132C, TMEM14B, TMEM161B, TMEM174, TMEM175, TMEM176B, TMEM192, TMEM198, TMEM200A, TMEM213, TMEM214, TMEM216, TMEM221, TMEM233, TMEM244, TMEM270, TMEM273, TMEM41B, TMEM59L, TMEM61, TMEM81, TMEM89, TMEM92, TMEM98, TMIE, TMPRSS11E, TMPRSS3, TMPRSS4, TMPRSS5, TMT1B, TMTC2, TMX1, TNFAIP8L2-SCNM1, TNFRSF10C, TNFRSF9, TNIK, TNIP3, TNN, TNS2, TOM1L2, TOP2A, TOPAZ1, TOR2A, TOX4, TP53AIP1, TP53BP2, TP63, TPM4, TPT1, TRAF6, TRAM2, TRAPPC9, TRARG1, TRAT1, TRIM13, TRIM4, TRIM56, TRIP10, TRIP4, TROAP, TRPC7, TRPV2, TRPV5, TSEN15, TSGA10, TSHR, TSLIG1, TSLIG3A, TSPAN15, TSPAN5, TSPO, TSSK1B, TTBK2, TTC12, TTC24, TTC28, TTC32, TTC39A, TTC39C, TTC9, TTLL10, TTLL12, TTLL3, TUBD1, TUBE1, TULP1, TULP3, TXNDC17, TXNRD2, TYMS, TYW1B, TYW3, TYW5, UACA, UBA2, UBAC1, UBASH3B, UBE2B, UBE2E2, UBE2Q1, UBE2Q2, UBE4B, UBL3, UBLCP1, UBOX5, UBR1, UBR5, UBXN11, UBXN4, UCK1, ULK1, ULK2, UNC13A, UNC5A, UPK1A, UQCC1, UQCRC2, URM1, USP16, USP19, USP20, USP28, USP36, USP39, USP4, USP48, USP5, USP53, UTP4, UTP6, VAPA, VAPB, VASH1, VCPKMT, VEZF1, VKORC1L1, VMA22, VMP1, VN1R2, VPS13B, VPS13D, VPS26A, VPS39, VPS4A, VRK3, VWA5B2, WASF1, WBP2, WDFY3, WDR35, WDR43, WDR86, WDR91, WDR97, WDSUB1, WFIKKN1, WHRN, WIPF3, WIZ, WLS, WNT4, WNT7B, WRAP73, WWC2, WWP2, XAF1, XIRP2, XRCC5, XRN2, YJU2, YTHDC2, ZBTB11, ZBTB34, ZBTB37, ZBTB45, ZBTB47, ZBTB7B, ZC3H13, ZC3H15, ZCCHC7, ZFAND2A, ZFAND6, ZFHX4, ZFR2, ZMYND11, ZMYND19, ZNF16, ZNF18, ZNF19, ZNF214, ZNF22, ZNF225, ZNF234, ZNF236, ZNF24, ZNF253, ZNF267, ZNF277, ZNF365, ZNF396, ZNF426, ZNF469, ZNF483, ZNF491, ZNF502, ZNF514, ZNF516, ZNF559, ZNF562, ZNF598, ZNF610, ZNF616, ZNF619, ZNF620, ZNF644, ZNF648, ZNF653, ZNF682, ZNF70, ZNF708, ZNF721, ZNF728, ZNF738, ZNF764, ZNF782, ZNF80, ZNF836, ZNF841, ZNF844, ZNFX1, ZNRF1, ZSCAN25, ZSCAN30, ZSWIM6, ZWILCH, ZWINT
Column: 12885_2019_5628_MOESM9_ESM.xlsx-Supplementary_Table_7_VEGAS2_A-Gene

Paper: PMC6542042
